Source: Rummagene, which extracts columns of genes from supplementary tables. Genes are given as human symbols even where the study used another organism, and not in the table's order.

Genes (6): ACOT13, CYP1B1, DECR1, IL4I1, NUDT19, SCD
Column: JO2022-7679652.nxml--Symbol
Caption: HUWE1, SPTAN1, GON4L, ALMS1, RELN, STAG2, AHNAK, MED13, UTRN, C2orf16, and ATR were obtained (**Table 3**)  Mutation atlas differences between high-risk and low-risk patientsATAD5PIK3CAFGFR3HUWE1SPTAN1GON4LALMS1RELNSTAG2AHNAKMED13UTRNC2orf16ATR

Genes (14): AHNAK, ALMS1, ATAD5, ATR, FGFR3, GON4L, HUWE1, MED13, PIK3CA, RELN, SPATA31H1, SPTAN1, STAG2, UTRN
Column: JO2022-7679652.nxml--Gene

Paper: PMC9484922
